Paper: PMC3804308
Source: Rummagene, which extracts columns of genes from supplementary tables. Genes are given as human symbols even where the study used another organism, and not in the table's order.

Column: v1.xml-Table_2-Nearest_gene_s; v1.xml-Table_3-Nearest_gene_s; v1.xml-Table_4-Nearest_gene_s_FG-associated_loci
Genes (16): ADCY5 ADRA2A C2CD4B CRY2 FADS1 G6PC2 GCK GCKR GLIS3 IGF1 MADD MTNR1B PROX1 SLC2A2 SLC30A8 TCF7L2

Column: v1.xml-Table_5-Nearest_gene_s; v1.xml-Table_6-Nearest_gene_s
Genes (11): ADAMTS9 CDKAL1 HHEX IGF2BP2 KCNQ1 MTNR1B PRC1 SLC30A8 THADA TP53INP1 ZBED3
